Source: Rummagene, which extracts columns of genes from supplementary tables. Genes are given as human symbols even where the study used another organism, and not in the table's order.

Genes (1506): USP39, AK6, WRNIP1, RPAP3, CCDC138, EPB41L1, SMG8, TDRD7, CENPC, SLC12A2, TAF15, AKT1, MYH9, GATD1, PPP1R10, POLR2L, SYNCRIP, CORO7, PDCD4, BLM, MTA3, DHX8, GAPVD1, CEBPZ, OSBPL6, MOCS3, CAMSAP2, ICE2, BAZ1A, NOP56, TRIOBP, ZFYVE26, PRRC2A, LETM1, TGS1, IARS2, ELP1, SNRPD3, SETD2, WBP11, RAB11FIP5, NOL9, SNRNP200, SRPK1, VEZT, TNPO1, ASCC1, MYH14, ERCC6L, KIF5C, PSMG3, MPHOSPH10, MICAL3, SUPT20H, GIT1, SMC6, ERCC4, NEFM, VPS16, ZBTB33, COPS8, PABPC4, ATP5MF, AFG2B, SNX1, CHD1, FBXO7, ABHD18, PRMT9, TRIM28, GET1, RTN4, NCK1, ABCD3, AMPD2, RIOK1, ADNP, PDZD8, BEND3, N4BP2, KIF3B, AMOTL1, SLC25A10, PRPF31, GATAD2A, CTR9, CTTN, LIMD1, NUP98, MRPS10, NUP214, WDR41, AQR, COPG2, BRD2, UBN2, ZRANB2, HBS1L, GMEB2, CPVL, SEPTIN9, NUBP2, WASHC4, RNF169, CNOT10, COPG1, CAMK2B, DLAT, STEEP1, MYH7B, ARHGEF12, ABCC4, DGKE, FAM114A2, FLOT1, TMEM33, UBE2O, BCOR, POLR3A, RRP7A, DIAPH2, SAR1A, NUP88, DARS1, PLEC, HEATR3, STAT5B, PSME3, CTU1, GNE, LTN1, RNPS1, TOMM70, CLYBL, WDR33, OTUB1, RPS17, DLST, NFRKB, MYO6, MLF1, UPF2, RBM17, EBNA1BP2, LARP1, SPAG5, TELO2, SRSF10, CIAO1, TRPM7, FLII, FASTKD2, AFG2A, PPIL4, TOP1MT, MFN1, MAD2L2, PIK3R2, ZNF518A, TAF4, CIZ1, FANCA, DCP1A, L3MBTL3, FARS2, KPNB1, DDX31, STOM, MYCBP2, ARID3A, UNC13B, GOLGA4, SSRP1, DDX17, EMC4, COMMD3, ABCF2, FRG1, POLR1C, SCYL1, CNDP2, MTA2, ARHGEF7, RBMX2, NCDN, FLNB, ZYG11B, TDP2, PPP6R2, DHX16, MAP7D3, WIZ, PGRMC2, EIF4G3, RBM10, HIRA, STAU2, STK39, INF2, POM121C, SRSF1, DCTN2, DYNLT1, APBB1, AGFG1, GIT2, FERMT2, DHX57, PDS5B, CTDP1, MPST, ITSN2, EIF4G2, HELLS, UPF3B, KNTC1, UACA, MYL6, ANKRD17, FIP1L1, LAS1L, KDM5C, PLCH1, IFT140, HIGD1A, AKT2, RBM27, SPEN, ACIN1, NUP153, ARID1A, GLRX3, AKAP9, CEP290, ANAPC1, NPHP3, RNF20, WDR24, TTC4, ZBED4, MAVS, MACF1, POP4, ASH2L, ATAD2, FAM91A1, EI24, KLHL11, PUM3, EXD2, ABR, GSTK1, APC, TRA2A, WDCP, RPL24, TCOF1, KIAA1671, NDUFS8, IK, SETD1A, MRPL24, CMTR1, CDK11B, FTSJ1, ZCCHC3, HTT, EIF2AK4, SMARCA5, NIFK, RNPC3, PCMT1, PTPN12, PPP1CC, ZMYM4, USP28, MSH3, EXO1, SRRM2, EIF4B, AKAP8, RALGAPB, MVB12A, FKBP8, NDUFAF7, MED12, TRIT1, AFG1L, MYH6, ARFGEF2, EIF4G1, CLUH, SMAP1, MYH11, MRPL55, NACA, ING3, MIOS, UIMC1, EVI5, NELFE, TRIP6, KBTBD7, MASTL, CRNKL1, NCAPH, PPT1, LBR, MRPS14, NUP85, MRPL21, HAUS5, EPB41L3, LYRM7, OSBPL9, BAZ1B, HSD17B10, NOS1AP, ZMYM1, CHERP, CNNM3, VIRMA, SCYL2, TBL3, TSR3, SLK, KLC2, MTOR, ERLIN1, DOCK7, XPO1, SLTM, ZCCHC8, DOCK9, EMG1, U2SURP, DIDO1, TRAPPC9, AATF, NHLRC2, NAP1L1, ALG13, SMN1, ATG2A, AIMP1, HELZ, WIPI2, VPS4B, IDI1, RING1, COPB1, SNTA1, POP1, ZFHX4, PDLIM1, RBM12B, CCNT1, RABL2A, MIS18A, UTP20, HNRNPA3, MAPRE1, THRAP3, EPC1, NUP50, GOLGA5, OXSM, EEF1B2, TBK1, MRPL41, EML4, HAUS2, NR3C1, ANKRD28, NCAPG, MED24, PPP4R3B, ANAPC5, LYPLA2, MEX3C, ZNF703, GNB2, AP3S1, OSBPL3, SRSF6, EIF2D, FRYL, TLN1, SMAP2, CEP350, RSBN1, GPAA1, SUN1, WDR62, PPP6R1, RNPEP, SYNRG, RTCB, TWNK, NUMB, STIM1, TP53BP2, FLT4, ZYX, CIP2A, CNOT12, RRP1B, TP53BP1, RPTOR, PDE6H, MYO18A, TTC1, MAP1B, TMPO, MRPS35, USP7, NSD1, HCFC1, LRCH3, HERC5, BCCIP, RUFY1, AFTPH, RRP8, LRCH4, CCP110, NUP133, MRPS9, RFLNB, LUZP1, MAGED1, CLK1, SYNE2, MAP1S, MLF2, PRPF38B, ZNHIT6, DNAJB6, DCTN5, HNRNPR, TGFBRAP1, PRKAR2B, GEMIN4, PATJ, GPKOW, NDUFS3, LPGAT1, COPE, ITPR2, ARFGEF1, MRS2, ABHD10, ITPRID2, SCFD2, PSME3IP1, SF3A1, CDKAL1, NDUFAF5, RANBP2, EPRS1, PRPF40A, QSER1, ATP2B4, DEPDC7, NARS2, TRIM33, MRPS27, SBNO2, EIF2AK2, CEP170, CWC27, PARD3, URB1, MRPL12, TRMT10C, TCERG1, TAF5, MOV10, LNPEP, CLPTM1L, PBK, WDR36, IWS1, ZC3H7A, PPP1CA, ECHDC1, PAN3, MSTO1, MRPS7, NECAP1, IPO4, RPS6KB1, GUF1, NAA35, TOX4, PIK3R3, NOP2, MED17, PHKB, SEL1L, USP34, TAF6L, GLYR1, STRN, EXOSC5, TRIM27, RRP15, CUX1, EXT2, GORASP2, ECD, HMGXB4, DENND4C, AKAP13, CCDC22, ZBTB21, RNF40, DSP, GPATCH1, PABPC1, GMEB1, AGPAT5, DNTTIP1, SHTN1, PTPN13, BUD13, SRPK2, PTPMT1, PKN2, YIPF4, PRPF4, INO80, VPS33B, SRSF5, AHNAK, STXBP4, PPFIA1, AVL9, ORC3, PPP1CB, TNRC6A, ILKAP, KDM3A, PHF3, ZC3H13, XRCC3, RPL7, ARF1, KDM2A, MON2, SF1, PYGM, DLG5, KMT2D, CDC42BPA, HERC2, PLEKHA5, SUMO1, RALGAPA1, PDS5A, AFDN, CHD5, PPIL1, NUDT12, ZC3H14, SF3B2, NOA1, DLD, TRIP11, AKAP12, NPM3, SEC16A, ZNF638, STOML2, KYAT3, SKA3, DDX18, SMARCD2, PRRC2B, TFDP1, ZFP1, CD2AP, CEP78, XAB2, NEK1, EP400, RHEB, SYTL4, DIAPH3, SLAIN1, GTF2F2, WDR7, VIPAS39, AHNAK2, ATAD5, INTS10, DOP1B, TOP1, AGO2, TAGLN2, RBM5, AP3B1, FLNA, NT5C3A, ARL1, APOOL, DYNC1LI2, SLC4A2, NAA16, PNN, WWP2, NIPBL, CARS1, CAMSAP3, ILF2, BLTP3B, TRA2B, MTDH, RRM2, SIRT2, SPATA2, DDX23, NSA2, CDK13, VRK1, TASOR, BZW1, RPAP1, BBS2, SNRPE, IQCB1, TECR, MMS19, LRCH2, ARL2, KIF16B, GATAD2B, GCC2, FXR2, AURKA, THOC1, DSG2, MVK, SYNJ1, STK3, UBE2D1, CENPF, BRCC3, RAPGEF6, LENG8, DOCK6, SAFB, MBD3, GPX1, SAP30BP, IGF2R, LRBA, GLO1, TMOD3, ARID2, KIF14, SPAG9, C1QBP, OCRL, NEMP1, MTR, PHRF1, WDR44, CWC22, ACTR10, INTS13, EIF3M, COQ5, ARF5, CTNNA1, NOL8, DMXL2, EIF5, MGA, MPV17L2, ARHGEF1, RABL6, ATP6V0A1, CAMK2G, GSPT1, SEC31A, RTF1, DDX21, EHD3, ALMS1, ERCC6, BMS1, EHD4, OTUD4, MDN1, PPP6R3, ATP13A1, SMARCC1, TMT1A, CHAF1A, TRAPPC10, RPRD2, XRN2, NCOR1, SUPT16H, SURF4, KLC1, WNK1, ACOT1, CEP131, CNOT8, ATRX, LAMTOR1, RMC1, PGAM5, MYO9B, PRKDC, COG1, ARFGAP2, ETF1, EIF2B4, TMF1, DKC1, SCCPDH, POLR2C, SH3PXD2B, PAK2, GPATCH4, CCNC, DICER1, BABAM2, WDR75, PLCD3, CGN, CYB5R4, SREK1, SCRIB, NUP107, SYMPK, ERCC2, THNSL1, CAPRIN1, PES1, PBRM1, TXNDC9, MRPS31, ZNF512, TRRAP, SACK1H, WDR6, VPS13C, FLNC, ATP11C, POLRMT, PHF21A, MED23, BPTF, UCHL5, LRWD1, RAB3GAP1, KRT80, XPO6, SART3, PNPT1, METTL8, ERBIN, RPL18, RNF121, ALAS1, NDUFB3, ATAD2B, PALS1, PCM1, YLPM1, MED1, IPO11, MED15, POLR3F, KEAP1, CBX2, RANBP9, CDK5RAP2, MTCH1, MCU, ARID3B, PARN, DDX20, LCLAT1, CEP250, STRN3, EYA3, OSBPL11, HNRNPH3, SMCHD1, ROCK1, SNTB2, GPATCH8, PAF1, NAA40, OSGEPL1, ARMCX3, GIGYF2, POM121, RPL15, PAXBP1, RAI14, CDC16, CHD7, EDC3, BUB1B, GTF3C3, IRAK1, PHKA2, ESYT1, SIRT1, CLINT1, HNRNPK, DENND6A, CCDC61, OGT, DCTN1, DOCK1, AMOT, IFT70A, BBX, HAUS6, TXNRD1, SACK1D, SF3B6, HAUS3, VPS26A, GEMIN2, SLC30A9, CNOT1, ELAC2, BCKDHB, ANKS1A, KIF23, NBEA, AASDHPPT, RSBN1L, KIDINS220, BACC1, ILF3, RPL23, ECT2, EHHADH, KGD4, BRCA1, SF3A3, TOMM22, STMN1, ZNF281, PSMC6, KDM6A, WDR46, NIBAN2, MDC1, GAR1, PDXDC1, ARHGAP1, IGF2BP2, DDX5, NOC4L, DHCR24, TMEM11, PCNT, STAU1, STAMBP, YEATS2, SHCBP1, KPNA6, PPP4R3A, SLC25A33, DDX55, HNRNPA1, PI4KA, GOLGB1, ZMYND8, CENPP, ELOA, CCAR2, TJP2, MBNL1, CABIN1, UBE3C, NAA15, PKN3, PLIN3, HSD17B11, SMARCC2, COIL, AP3M2, HSPA5, FOCAD, SMARCA1, TTK, TRAPPC14, DDX11, BRD4, BCORL1, CWF19L2, ASNSD1, IRS4, HP1BP3, SYAP1, BRD1, TEFM, EDC4, PREPL, SCAMP1, SMAD2, CAMK2D, DST, EXOC1, ORC1, SNAP29, WDR19, AGO1, FNBP4, HCFC2, PLK1, TRIP12, CALD1, TUBGCP2, NECAP2, DDX27, PHKA1, SPECC1L, MRPL40, ADD3, CDC5L, ATR, NUDC, GTF3C1, ATP6V1H, ERICH6B, DOCK11, ZC3H15, PNKP, MRPS16, ATG4B, L3MBTL2, CPSF1, GTF3C5, FDPS, RHOT2, PSMC3, PIH1D1, STRBP, AIMP2, RPA3, CDC42BPB, MRPL44, STX12, MRPL27, KDM4B, PIGG, SAFB2, XRN1, SEC63, RPS9, ORC2, BCAS3, SF3A2, PTCD3, KIF7, CDYL, SRCAP, SBNO1, RBM41, DCAF13, RAD54L2, PIK3R1, MRPS22, LARP7, RSL1D1, SMAD3, LIN54, SZT2, TBPL1, ZC3H18, RAB3GAP2, CCNB1, TOP3B, PRKAG1, NXN, MRPL47, BCLAF1, DDX42, MTRF1, RANGAP1, TXN, RBM6, PFDN2, ARHGAP35, AGTPBP1, URGCP, ZZZ3, SQSTM1, SRRM1, PRPF3, SART1, VBP1, MYO5C, PLD2, PSMG1, ATAD1, FBXL18, ARMC6, FTSJ3, RGPD8, PTDSS1, KIF4A, MRPS24, GTPBP2, DHX15, OBI1, USP47, HOMER2, THADA, SNX17, RBM4, BCR, RAVER1, NUDT5, UBR5, G3BP2, KRI1, PIKFYVE, PRKAR2A, TNRC6B, NUP43, PKN1, KIF5A, MKI67, AAGAB, CARM1, MCM9, THEM6, SLC25A6, PNPLA6, RAD51C, EFR3A, COX11, THAP11, SSX2IP, TRAPPC8, GFM1, ARF4, WWOX, MTFR1L, SNRPD2, EPB41L2, ATXN2L, CEP97, MSI1, TTC28, MYL12A, E2F6, BAG2, WASHC5, RPS6, PRP4K, NEDD4L, RECQL, TMOD1, POGZ, ZNF629, PIK3R4, WDR91, SMG1, ZMYM2, UTP14A, DDX54, USP42, PIP5K1A, KMT2C, VRK2, HPS5, ROCK2, BRMS1L, KRR1, TAF6, PTPN14, NOLC1, DIAPH1, INA, ICE1, ARAF, CSNK2B, DECR1, MMAB, RPS6KA5, CSNK1E, SF3B1, SPTAN1, GLE1, CARNMT1, SOAT1, KANK2, TPR, MIB1, APPL2, GEMIN5, BIRC6, COG5, ARHGAP21, TAF5L, BRAP, STK4, DVL2, ZNF687, KMT2A, NKRF, IFT172, HSPA1A, KAT2A, TAF9B, TCF25, THUMPD3, ATM, SEC61A1, TAF9, SRSF4, SEC24B, EFTUD2, POLE, AP3M1, FBRSL1, CSNK1A1, SATB2, CXXC1, MAP2K4, PI4KB, DUS2, ABHD16A, SPRYD3, MPP1, RBM12, DPYSL2, PTPN2, PAPOLG, HUS1, RARS1, VIM, EHMT2, RYR1, CHAMP1, RADX, CRYBG3, USP16, FBXO9, RAB11FIP1, GRIPAP1, TBC1D2B, PTGR3, DNAJC13, RAVER2, HAUS4, EXOC3, CNOT2, NEK9, EXOSC2, PKP2, CCDC88A, USP10, IPO7, CPSF4, SMARCA4, NISCH, STAT1, COPS4, SUGP2, STX5, TMEM115, UBAC2, TASOR2, TOR1AIP1, CPNE3, ZFYVE16, COX4I1, RBBP6, EXOSC10, CHD3, GMPPA, ECPAS, NCBP3, SNX9, DOCK4, COPB2, NSD2, SLC12A4, STRAP, CBX5, USP54, EIF3CL, COQ3, RAB2B, NUP160, ERCC3, POLR2H, MPRIP, DDX52, GTF2I, CHD8, EEF1D, GNL2, UBAP2L, YTHDC2, ABCF1, TMTC3, MTF2, NSUN5, PPFIBP1, PPP1R12A, EEF1E1, SLC4A1AP, BMP2K, EPS15L1, TRMT1, KRT78, CPSF2, EPB41, GPHRA, DNAJC9, ARHGEF18, GEMIN8, EIF3H, WDR59, MAPRE2, ARL15, GOPC, NSUN3, DUSP9, CCZ1B, AP4E1, SNCA, DDX47, SEC23IP, MTA1, ARID1B, ZNF324, MYL6B, SEC24A, ZNF318, TBC1D23, ESS2, DCTN4, NOL6, ATP5F1C, RNF2, SMARCD1, PDP1, EXOC7, EHMT1, TRMT112, CDC73, ACOT2, DMXL1, DNTTIP2, UPF1, FMNL2, NDUFAF2, VPS13A, CENPE, UBE2D3, DYNLL1, SPART, HADH, KLC4, HDAC1, GATAD1, BRD7, SCAF1, EIF4ENIF1, SH3GL1, SNRPB, USP5, MED14, EMSY, QRSL1, DHX38, ORC4, CHD4, NUP188, TCHP, PAPSS2, ECSIT, TRIM25, ZZEF1, ESYT2, WDR70, SON, EIF3B, HAUS8, RBM25, WAPL, ZC3HAV1, EPC2, TAB1, TANGO6, TBL1XR1, FPGT, ZW10, MYO5A, SRM, CDC27, EFHD2, CSDE1, ZFP91, SMARCD3, UBN1, NEFH, SRPRA, SLC25A15, NAA30, NUP62, CLK2, IGHMBP2, CAPZA1, RELCH, CAMSAP1, GRSF1, ZMYM3, TRDMT1, IBA57, RTKN, TFCP2, HSPBP1, DCAF5, WDHD1, CHD9, PPHLN1, AP2A1, NCBP1, DNAJC16, RFK, TAMM41, NUFIP2, ALKBH4, ZNF24, ASCC3, TSLIG3A, FBXL12, STRN4, GADD45GIP1, ACTL6A, DMAP1, MPP2, RINT1, CHD6, RPS6KB2, INCENP, SRSF7, SNX3, RPL4, TCAF1, CSTF2T, TIPRL, KTN1, WDR26, QRICH1, ZNF148, POLR1A, EIF5B, ZFR, SCML2, CROCC, CBX3, CC2D1A, SNX5, TBL1X, KANK1, ERH, SQLE, MFN2, USP36, DMD, MBTD1, NCBP2, TFIP11, COPZ1, FYCO1, SCAF11, NEFL, PDCD11, ELP3, METTL15, HDAC2, RIF1, SF3B3, ATG2B, MRPL50, MPHOSPH8, HPF1, ANKHD1, TJP1, PARK7, ZC3H4, RIOK2, USP15, EXOSC9, DROSHA, SRP72, SMAD5, ZFC3H1, MAP4, SHPRH, EPS15, PAXIP1, CTU2, TRIP4, PRKAA2, KDM5B, NAP1L4, ITCH, HARS1, PCGF6, CYLD, CIAPIN1, IARS1, NKTR, G3BP1, EPPK1, EXOC5, MAP1A, TLN2, PRR14L, PHF10, DNM1L, ATPAF2, USP24, SLC4A7, UBA3, RABGAP1, NASP, USP4, GNB1, LSG1, MRPS26, SUPT7L, SNRPD1, MYO1E, REPS1, SDCBP, WWP1, ZBTB11, PIK3C2A, NOP58, FLOT2, USP48, FKBP15, CAPZA2, TADA1, ZBTB10, MRPS5, CENPB, POLA1, TTC13, MYO1B, QKI, ANKRD52, EPHA2, MARF1, EMD, TRIM24, RTRAF, SARNP, LEMD3, ZNF106, LSM4, PRAF2, TOE1, AP3D1, SMC5, MYH10, BAZ2A, EXOC4, MCM3AP, NEURL4, MRE11, ERLIN2, TYMS, NUMA1, AKAP8L, AAK1, CSTF2, SNW1, CEP192, RBM19, LTV1, NVL, CCT8, SNU13, ESPL1, DDX49, CCDC71, PRPF8, FUS, SEC23B, RNASEL, RIOK3, BRCA2, MICOS13, WDR11
Column: NIHMS979612-supplement-9.xlsx-Tab_5_TbID_-bio_mito_matrix_p-Gene_Name

Paper: PMC6126969 (part 6 of 6)
